Source: Rummagene, which extracts columns of genes from supplementary tables. Genes are given as human symbols even where the study used another organism, and not in the table's order.

Genes (12): SH3BGR, HLA-DPB1, DEPP1, TERF1, DHX16, ACOT13, UNG, DDX17, SAMM50, ACADSB, PCOLCE, IMPA1
Column: gb-2005-6-7-r57.nxml--Promoter; gb-2005-6-7-r57-S2.xls-Sheet1-Heissig_et_al_Supplementary_Table_2_Primers_used_for_promoter_amplification
Caption: The results are summarized in Figure **1**  DNA sequence and expression divergence of human and chimpanzee promotersACADSBC10orf10CGI-51DDX17DHX16HLA-DPB1IMPA1PCOLCESH3BGRTERF1THEM2UNG

Genes (69): CXADR, CDK11A, ALDH5A1, MICB, PTTG1IP, DDX17, PC, SH3BGR, HLA-E, TXNRD1, AK3, RAC1, AQP3, CLTB, NDUFA5, ETFDH, CIRBP, GOSR1, ATP5F1D, PCOLCE, INSIG1, LAMP1, DEPP1, ACO1, IMPA1, PCCB, SYNE2, CLASP2, SF3A3, CTNNA1, PMS2, RPP14, SPTLC1, GUK1, ECI1, LSS, ACADSB, ACOT13, FADS1, RBL2, NEDD4L, CBS, ERCC1, CTSC, SAMM50, TERF1, PPID, NR1D2, PHYH, PDE8A, UBE2J1, LITAF, DNPH1, SLC39A6, LAGE3, DHX16, UNG, LIPA, TJP2, HLA-DPB1, PCBP2, RECQL, SCG5, RNF144A, SC5D, XPA, CALR, GNAQ, RASSF2
Column: gb-2005-6-7-r57-S1.xls-Sheet1-Gene_Symbol
Caption: Additional data is available with the online version of this paper. Additional data file **1**  Additional File 1Supplementary Table 1: Listed are all 71 genes that were identified as being at least 1.4-fold differently expressed in liver and/or brain. For the probe sets the change p-values (MAS 5.0) averaged over the 36 pairwise comparisons between human and chimpanzee samples [6] and the signal log2 ratio (slr; MAS 5.0) for the probe sets are given. p-values close to 1 suggest a higher expression in chimpanzees, as does a negative slr  Click here for file

Paper: PMC1175988
